Paper: PMC9156795
Gene lists read by software from the paper's tables and supplementary files (Rummagene). Names were converted to human gene symbols, whatever the organism studied; row order is not kept.

Column: Table7.XLSX-Sheet1-Table_S7_Differential_expression_genes_validation_by_qPCR
Caption: Click here for additional data file
Genes (8): ADH4, AHR, COX10, CYP1A1, CYP1A2, PCK1, SLC16A1, SLC16A6

Column: Table6.XLSX-Sheet1-Unnamed_13
Caption: Click here for additional data file
Genes (759): ABCA10, ABCA3, ABCB11, ACE, ACKR4, ACMSD, ACOD1, ACVR1C, ADAMDEC1, ADAMTS18, ADAMTS4, ADCY2, ADCYAP1R1, ADGRA1, ADH1C, ADH4, ADH6, ADHFE1, ADRB2, ADRB3, AGTR2, AHR, AKAP4, AKAP7, AKR1C3, AKR1D1, ALAD, ALDH1A1, ALDH1L1, ALOX15B, AMACR, AMN, AMPD1, ANLN, ANPEP, AOC1, AOC2, AOX1, APCS, APOL3, ARHGAP33, ARHGEF26, ARMC12, ASB11, ASCL1, ASF1B, ASNS, ASPG, ASPM, ASTL, ATP6V1C2, ATP8A1, ATP8A2, ATP8B3, AVPR1A, B2M, B3GALNT2, B4GALNT1, B4GALT1, BARD1, BATF, BBOX1, BCL11B, BCL2A1, BCO2, BFSP2, BHLHE23, BIRC5, BLK, BLNK, BMP7, BMP8A, BTC, BUB1, BUB1B, C1QTNF3, C1R, C1S, C2, CA13, CA3, CABP5, CACNA1F, CACNA1H, CACNG6, CAMK2B, CAPN8, CARNS1, CAT, CATIP, CATSPERG, CBR1, CCDC42, CCDC86, CCL21, CCL24, CCL28, CCL4, CCL5, CCNA2, CCNB2, CCND1, CCR5, CD180, CD19, CD2, CD200R1L, CD209, CD22, CD226, CD274, CD300E, CD3D, CD3E, CD3G, CD4, CD5, CD6, CD7, CD72, CD74, CD79A, CD79B, CD8A, CD96, CDA, CDC20, CDC25B, CDC6, CDCA3, CDCA5, CDCA8, CDH11, CDK1, CDKN1A, CDKN2C, CDON, CDT1, CENPA, CENPE, CENPF, CENPK, CENPM, CENPU, CEP55, CERKL, CERS6, CES4A, CFAP90, CHEK1, CHODL, CHTF18, CIITA, CIT, CKAP2, CKAP2L, CLDN11, CLEC6A, CLU, CMKLR2, CNGA2, CNTN1, COL28A1, COL2A1, COL6A5, COL8A1, COMT, COMTD1, COX10, COXFA4L2, CPED1, CRABP2, CREM, CTSW, CXCL10, CXCL9, CXCR3, CYCS, CYP1A1, CYP1A2, CYP26A1, CYP26B1, CYP27A1, CYP2B6, CYP2C19, CYP2E1, CYP2S1, CYP2U1, CYP39A1, CYP3A5, CYP4A22, CYP4V2, CYP7A1, CYP8B1, DCLK3, DENND2D, DEPDC1, DEPDC1B, DHCR24, DHH, DHX58, DIRAS2, DLGAP5, DLK1, DLK2, DNAH9, DNASE1L2, DOK4, DPYSL5, DTL, DTNA, DTNB, DTX1, DUSP9, E2F1, E2F7, E2F8, EBF1, EBP, ECT2, ECT2L, ELSPBP1, EML6, ENPEP, EOMES, EPB41L4B, EPHX1, EPO, ERICH2, ESPL1, ESPNL, ESR1, ESR2, EXO1, EXPH5, EXTL1, FABP1, FADS2, FAIM2, FAM13A, FAM169A, FAM184A, FAM43A, FASLG, FATE1, FBP1, FCER1A, FCER2, FCGR2A, FCGR2B, FCGR3A, FCHO1, FCMR, FCRL1, FCRL5, FGF1, FGF12, FGF18, FGF9, FMO5, FNDC4, FOXM1, FOXP2, FOXS1, FUT1, FZD9, GABRB3, GADD45B, GALM, GAS2, GATA3, GBA3, GBP2, GBP4, GBP5, GCSAM, GDA, GFI1, GHRHR, GIMAP4, GIMAP7, GINS4, GLS2, GLT1D1, GLYAT, GLYATL3, GLYCTK, GM2A, GNMT, GP1BA, GPC3, GPD1, GPLD1, GPR132, GPR143, GPR174, GPR18, GPR183, GPR37, GPR39, GPX3, GRAP2, GRB14, GREB1, GRHL1, GRIK4, GRIK5, GRIP2, GSTA1, GSTA4, GSTA5, GSTM1, GSTP1, GSTT1, GSTT2, GTPBP2, GULP1, GYPB, GZMA, GZMM, H2AC6, HES6, HGD, HHIPL2, HIF3A, HJURP, HK3, HMGCS2, HRG, HRH3, HSD11B2, HSD17B11, HSD17B13, HSD17B2, HSD17B6, HTR2B, ICOS, IDNK, IDO1, IFI27, IFI44, IFI44L, IFI6, IGF2BP1, IGFBP1, IGSF1, IGSF23, IKBKE, IKZF3, IL12RB1, IL17B, IL18, IL1R2, IL21R, IL23R, IL33, IL4I1, IL7R, INHBB, INHBC, INSYN2A, INTS7, IPO4, IQGAP3, IRF4, ISG15, ISLR, ISM1, ITGAD, ITIH1, ITK, JAKMIP2, JCHAIN, JPH1, KCNA3, KCNAB2, KCNC4, KCNH3, KCNJ11, KCNJ2, KCNK1, KCNK5, KCNK9, KCNMA1, KCNMB4, KCNN2, KEL, KHK, KIF11, KIF15, KIF18A, KIF18B, KIF20A, KIF22, KIF23, KIF2C, KIF4A, KIFC1, KIRREL2, KLHDC8A, KLHL41, KLHL6, KLRB1, KLRC1, KLRK1, KNG1, LAMC3, LAMP3, LAT, LAX1, LBP, LCK, LDHD, LDLRAD1, LGALS2, LGMN, LGR5, LHX6, LMNB1, LMOD2, LPXN, LRIG3, LRP2, LRRC19, LRRC20, LRRC66, LRRC75A, LY6E, LYZ, MAB21L3, MAFF, MAL, MAMLD1, MAP3K13, MAPK4, MBL2, MBOAT2, MDM4, ME1, MELK, METRN, MICAL2, MIMS2, MIOX, MIS18BP1, MKI67, MOB3B, MOCOS, MOGAT1, MOXD1, MPP2, MRAP, MRPS6, MS4A1, MSC, MSI1, MSI2, MT1E, MUC13, MXD3, MYBPC2, MYCL, MYLK4, NAPSA, NDC80, NEFH, NEK2, NGEF, NIPAL4, NLRC3, NOTUM, NPR2, NQO1, NR1I3, NRG1, NRIP2, NT5DC2, NTMT1, NTN5, NUDT13, NUDT16, NUGGC, NUP210, NXPH4, OCIAD2, ODAD3, ODC1, OR2AE1, ORC1, OTC, OVCH2, OXT, P2RY10, P2RY11, P2RY14, P4HA3, PALD1, PAQR7, PBK, PBLD, PBX4, PCK1, PCLAF, PCSK2, PCYOX1, PDCD1LG2, PDXP, PEG10, PFKFB1, PHYHIPL, PI15, PI16, PIGR, PIK3R6, PIMREG, PIWIL1, PKD2L1, PKLR, PLAU, PLCD4, PLD4, PLEKHG6, PLIN4, PLPP4, PMAIP1, PNMA8A, PON1, POU2AF1, POU2F2, PPARGC1B, PPDPFL, PPEF2, PPP1R1A, PPP1R1B, PPP2R2B, PRCP, PRF1, PRR11, PRR16, PRR30, PRRG1, PRSS23, PSCA, PSMB8, PSMB9, PSRC1, PTGDR, PTGR1, PTPN22, PTPN7, PTPRU, PTPRZ1, PVR, PYCR1, QRICH2, RAB11FIP4, RAB37, RAB40B, RAB44, RAD51AP1, RANBP3L, RASL10B, RASL12, RASSF6, RBP5, REN, RETSAT, RGL3, RGS14, RHBG, RHOD, RHOH, RIMS4, RNASE1, RND1, RND2, RNF183, RNF32, ROS1, RPS6KL1, RRM2, RSPH14, RSPO2, RTN2, RTN4R, RTN4RL1, RTP4, RUMY1, RYR2, S100A2, S100A9, SACK1D, SACK1F, SASH3, SCLY, SCN5A, SCUBE3, SEC14L3, SEC14L4, SEC23B, SEL1L3, SELENBP1, SELENOM, SELP, SEMA3F, SEMA4A, SEMA5B, SEMA6B, SEPTIN1, SEPTIN5, SEPTIN6, SERPINE1, SERPINE2, SGMS2, SGO1, SGPP1, SH2D1B, SH2D2A, SH3BGRL, SH3GL1, SHBG, SHCBP1, SHD, SHMT1, SHOX2, SIRPB2, SIT1, SIX1, SKAP1, SLAMF1, SLAMF7, SLC10A7, SLC11A1, SLC16A1, SLC16A6, SLC17A4, SLC17A9, SLC19A1, SLC1A1, SLC1A2, SLC22A3, SLC22A9, SLC26A8, SLC26A9, SLC27A2, SLC27A3, SLC30A2, SLC38A1, SLC45A2, SLC45A3, SLC4A1, SLC5A10, SLC6A7, SLC7A5, SLC9A7, SLCO1A2, SLCO2B1, SLCO4A1, SLCO4C1, SMOC2, SNCAIP, SNTG2, SOCS1, SORD, SP5, SPAG5, SPATA20, SPC24, SPIB, SPN, SPON2, SPTSSB, SRGAP3, SRM, SRRM5, SRSF12, ST6GAL2, STAT4, STOX1, STS, STXBP6, SUCLA2, SULT2A1, SULT2B1, SV2A, SVOP, SYCE1, SYNGR3, SYT13, SYT3, TAP1, TBATA, TBX21, TCF19, TCF23, TENM2, TESPA1, TEX12, TG, THEMIS, TIMM17A, TIMP4, TKFC, TLCD2, TMEM254, TMEM52, TMEM71, TMPRSS7, TNF, TNFRSF6B, TNFSF10, TNFSF13B, TNFSF15, TNIP3, TNS4, TOMM40, TOP2A, TOX, TPO, TRAT1, TRIM36, TRIM59, TRIM9, TRIP6, TROAP, TRPV3, TTK, TTLL10, TTLL6, TTR, TVP23A, UBA7, UBASH3A, UBE2C, UCK2, UGT2A1, UPP1, UPP2, UROC1, USH1C, USP2, VNN1, VSNL1, WDR86, WFS1, WNK2, WNK4, WNT11, XAF1, YBX3, ZAP70, ZBTB9, ZC2HC1B, ZFYVE19, ZNF180, ZNF185, ZNF300, ZNF365, ZNF683

Column: Table3.XLSX-Sheet1-Unnamed_1
Caption: Click here for additional data file
Genes (10): ACTB, ADH4, AHR, COX10, CYP1A1, CYP1A2, PCK1, RPS18, SLC16A1, SLC16A6
